Source: Rummagene, which extracts columns of genes from supplementary tables. Genes are given as human symbols even where the study used another organism, and not in the table's order.

Genes (132): ABCD3, ABITRAM, ACO1, ACTR2, ACVR2A, ADD3, AGR2, ALDH3A1, ANO1, ARL6IP1, ATG16L1, ATP7A, B4GALT5, BCL10, BMAL2, BTBD10, CALR, CAPN2, CASP3, CDC14B, CDC27, CFAP73, CLIC3, CNOT11, COP1, COPZ1, CRB3, CRK, CYFIP1, DCPH1, DGCR2, EDEM3, EFNA5, EPHA2, ERO1A, FAM120A, FAR1, FDFT1, FOXJ2, FOXQ1, GATA6, GCLC, GCNT1, GID8, GM2A, GOLM2, GSR, HDAC1, HEBP2, HIRA, IQANK1, IQGAP1, ITPRIPL2, KDELR2, KLF5, KLF9, LGR4, LLPH, LMAN2, LRATD2, MAL2, MBNL3, MCU, METAP1, MMEL1, MRPL52, MSX2, NAA50, NDRG1, NIBAN2, NIPAL1, NLRP2, NOP10, NRG4, NYNRIN, OVOL2, PATL1, PDIA4, PDXK, PET117, PGD, PPP3R1, PRDX1, PTBP1, PTBP3, PTP4A2, RABL3, RAMAC, RCOR1, RNF4, RPN1, RPN2, SELENOF, SEM1, SFTA2, SIRAL1, SLC10A3, SLC30A6, SLC71A2, SLC9A2, SMARCD2, SPAG1, SPCS3, SPINK5, SPTLC2, SYK, TAB2, THOC5, TMED10, TMED7, TMT1A, TNPO3, TP53RK, TRIM7, TRIOBP, TSLIG3A, TSPAN5, TSPO2, UBE2K, UBE2R2, UBTD2, UFM1, UGDH, USP7, UST, VCL, VKORC1L1, VPS37B, VPS4B, WDFY1, XYLB, ZBTB5
Column: cd-22-0824_supplementary_table_s3_suppst3.xlsx-2-GeneName
Caption: This table contains marker genes identified in the pairwise comparison of clusters defined as columnar cells  Click here for additional data file

Genes (231): AAMDC, ABHD17C, ABI1, ACBD3, ADAM10, ADIPOR2, AFG2A, AHR, AKR1B10, AKR1C1, AKR1C2, ALDH18A1, ALDH2, ALDH3A2, ANKRD31, ANXA10, APH1A, ARF6, ARPC1A, ARPC4, ASPHD2, ATG13, ATP8B1, B3GNT7, B4GALT1, BACE2, BAD, BASP1, BCAR1, BLVRB, CA2, CAB39, CAPG, CAPN9, CAPZB, CCND1, CDC50B, CENPV, CHTF8, CIMAP1C, CLTB, CLTC, COPG1, CORO1C, CSTB, CTNNA1, CTSE, CTTN, CYP4F22, DAZAP2, DCTN5, DDA1, DEFB1, DENND10, DHCR24, DHX35, DSG4, DYNLL1, ECSCR, EFCAB14, EFNB1, ELF4, ELOVL1, ELOVL6, ERICH5, ERLIN1, F2RL1, FAM177B, FAM241A, FBXO46, FHL2, FOXA3, FXYD1, FXYD3, FZD5, GCN1, GIPC1, GKN2, GNAQ, GOLGA5, GPD1L, GPX2, GSTP1, GTF2E2, HACD3, IFNGR2, INAVA, INO80C, KAT14, KCNJ15, KCNK10, KCTD14, KLF2, LAMTOR4, LANCL3, LASP1, LGALS9, LGMN, LY6G6C, MAFK, MANSC1, MAPK1, MAPRE2, MARCKS, ME1, MED8, MFSD6, MKRN2OS, MPI, MPZL3, MT1A, MT1E, MT1G, MT1M, MT1X, MT2A, MTMR10, MYL12A, NET1, NLN, NQO1, NUDT18, OCLN, OTUD1, P3H2, PARD6B, PCBP1, PGAP4, PGRMC2, PHLDA3, PIP4K2C, PIR, PKIB, PLA2G10, PLAC8, PLLP, PLSCR1, POLR2L, PPIF, PPP1CA, PPP1R1C, PROM2, PROSER2, PRSS16, PYROXD1, RAB10, RAB11FIP4, RAB27A, RAB32, RAB35, RAB5B, RAC1, RAP1A, RASA3, RBM47, RDH10, RELB, RHOA, RHPN2, RIPK4, RNF223, RPL36AL, RSU1, S100A11, S100P, SAP30, SDCBP, SDR16C5, SEC61G, SELENBP1, SH3BGRL2, SHC1, SIDT2, SLC16A1, SLC25A46, SLC39A11, SLC39A14, SLC44A1, SLC5A7, SLC7A8, SMIM14, SOSTDC1, SOX21, SPINK1, SPINK7, SPOPL, SPTSSB, SQOR, SRA1, SSBP3, STK38, STK38L, STX3, TAF13, TAGLN2, TARS1, TAX1BP3, TCEAL9, TEKT5, TESC, TFF1, TGDS, TGFBR2, TLNRD1, TMEM125, TMEM134, TMEM248, TMEM266, TMEM38A, TPM4, TRAF3IP2, TRIM16, TRNP1, TST, TTLL12, TUBA1C, UAP1, UEVLD, UGCG, UMAD1, VASP, VPS35, WFDC3, YWHAH, ZBTB7C, ZDHHC20, ZDHHC3, ZNF468, ZNF783, ZNRF2, ZYX
Column: cd-22-0824_supplementary_table_s3_suppst3.xlsx-3-GeneName
Caption: This table contains marker genes identified in the pairwise comparison of clusters defined as columnar cells  Click here for additional data file

Genes (499): ABCC5, ABCG1, ABHD2, ABHD3, ABHD4, ABLIM1, ACER2, ACOX3, ACSM6, ADAMTS13, ADAMTS15, ADAMTS17, ADGRF1, ADGRF4, ADGRF5, ADH7, AFF1, AGO4, AK8, ALKBH6, AMTN, ANKFY1, ANKMY1, ANO8, ANXA11, APOC1, APOL1, APOL2, ARHGAP12, ARHGAP42, ARHGAP5, ARHGEF16, ARHGEF2, ARK2N, ARRDC1, ARSA, ASAP3, ASB6, ASCC2, ATF4, ATP10B, ATP2A3, B3GNT3, B4GALNT3, BAIAP2L1, BICDL1, BLTP3A, BLZF1, BTN2A1, C1orf116, C1orf167, CABLES1, CACFD1, CAPN5, CAPN8, CARS1, CASKIN2, CCDC107, CCDC159, CCDC85C, CCDC88B, CD34, CDC42BPG, CEACAM5, CEACAM7, CGN, CHAC1, CHMP1A, CHMP6, CLDN18, CNNM4, CNOT12, COL6A2, CPNE5, CSPG4, CSTA, CTDSP1, CTNNBL1, CTNND1, CTSD, CWH43, CXCL14, CYP1B1, CYP2C18, CYP2S1, CYP3A5, CYSRT1, DAB2IP, DAGLB, DAPK2, DAPK3, DAPP1, DCTN1, DDR1, DDX60, DDX60L, DENND11, DENND3, DHRS3, DISP1, DNAH8, DNAJC5, DNM2, DOP1B, DPM2, DSC2, DSG2, DTX2, DTX3L, DTX4, DUOX2, DUOXA2, ECHDC2, ECM1, EEIG1, EFHD2, EGFR, EHBP1L1, EHD2, ENTPD6, EPDR1, EPHB6, EPN1, EPS15L1, EPS8, EPS8L1, ERBB2, ERBIN, ETV7, EVI5L, F11R, FA2H, FAM174B, FAM20A, FBLIM1, FER1L6, FHIP2B, FLNB, FOXO3, FOXO4, FSIP2, FURIN, FZD1, FZR1, G6PD, GAK, GALNT6, GAREM1, GAREM2, GBP1, GBP2, GCKR, GIPR, GKN1, GLDN, GMIP, GPATCH1, GPATCH11, GPCPD1, GPKOW, GRHL1, GRIP2, GRN, GSDMB, GTPBP2, H1-0, HBA1, HELZ2, HS3ST1, HSH2D, HSPG2, IBTK, IFI44, IFIT1, IFIT2, IGF2R, IGFBP4, IGSF9, IL17RC, IL17RE, IL1B, IL1R2, IL1RN, INF2, INPP5A, INSC, INSL4, IRX5, IST1, ITGA3, ITGAV, ITGB4, ITGB5, ITGB6, ITPKA, ITPR3, ITSN1, JARID2, JCAD, KAZALD1, KCNE4, KCNK1, KCTD11, KDM7A, KHNYN, KIAA0513, KLHDC7A, KPNA7, LAMA3, LAMB3, LAMC2, LARP4B, LGALS3BP, LGALS9B, LGALS9C, LHFPL2, LIMD1, LIMK1, LIMK2, LMO7, LPAR6, LPCAT4, LPIN2, LRP10, LSR, LTK, LTN1, LYPD6B, MAL, MAP7D2, MAPK3, MB21D2, MC1R, MED16, MET, MGAT3, MICALL2, MLPH, MMP14, MON1B, MPPE1, MROH7, MT-ND4L, MTMR3, MUC1, MUC5AC, MUCL3, MX1, MX2, MYD88, MYEOV, MYO18A, MYO1C, MYO5C, MYOM1, MYPN, MYRF, N4BP1, NADK, NAGLU, NAGPA, NCEH1, NECTIN2, NECTIN4, NELFB, NFATC4, NFKBIB, NHERF2, NHSL3, NKX6-2, NOXA1, NPAS1, NPAS2, NPTN, NR2F6, NR3C2, NT5C2, OAS3, OASL, OSBPL2, OTUD7B, PAQR8, PARP14, PARP4, PARP9, PCDH1, PCDHGA10, PCNX3, PDCD6IP, PDGFA, PDLIM5, PELI2, PGAP6, PHKG2, PI16, PIEZO2, PIK3C2B, PKP3, PLA2G4F, PLAUR, PLCD3, PLCXD1, PLD2, PLEKHA1, PLEKHA7, PLPP6, PLXNB2, PML, PNPLA2, PNPLA7, POF1B, PPARD, PPARG, PRDM16, PRKCD, PRKD2, PRMT7, PRRT2, PRSS12, PRSS8, PSAPL1, PSCA, PTPDC1, PTPN21, PTPN9, PTPRH, PTPRR, PTTG1IP, PWWP2B, PXN, PYGB, QSOX1, R3HCC1L, RAB1B, RAB37, RAB40C, RAB6B, RAPGEFL1, RASEF, RASSF6, RASSF7, RDH12, RECQL5, RETREG3, RFLNA, RFNG, RIMS4, RIPK1, RIPK3, RNASE1, RNF103, RNF128, RNPEPL1, RPTN, RSAD2, RTP4, RUSC1, SCAF1, SCAMP2, SCAP, SCARF1, SCNN1B, SCNN1G, SDC1, SECTM1, SEMA3F, SEMA7A, SERHL2, SERPINB2, SERTAD2, SGK1, SGSM3, SH3D19, SH3GLB2, SH3RF2, SH3TC1, SHH, SHROOM3, SIPA1L3, SLC15A3, SLC16A9, SLC22A23, SLC25A23, SLC26A9, SLC2A1, SLC2A10, SLC44A4, SLC45A3, SLC45A4, SLC49A3, SLC5A5, SLC6A6, SLC7A11, SLC9A1, SLCO2A1, SLCO4A1, SLK, SLPI, SMCR8, SMG5, SMG7, SMPDL3A, SMURF1, SNTA1, SNX33, SNX9, SP1, SP100, SPATS2L, SPINK13, SPINT1, SPIRE2, SPTBN1, SRC, SSTR1, ST14, STAT2, STK11IP, STK24, STON2, STS, STX18, STXBP2, SUN1, SYNJ2, SYT16, SYT8, SYTL2, SYTL4, SYTL5, TACSTD2, TAGLN, TANGO2, TBC1D10B, TCF7L2, TENT5A, TEP1, TFCP2L1, TFF2, TFIP11, THBD, TICAM1, TJP3, TLR3, TLR4, TMBIM1, TMC4, TMEM127, TMEM144, TMEM181, TMEM222, TMEM63B, TMEM94, TMUB1, TNIP1, TNK1, TNK2, TRAF2, TRAFD1, TRAPPC14, TRIM29, TSKU, TSPAN17, TTC22, TXNDC11, UBA1, UBE2H, UBE4A, UBXN6, UGT1A6, UHRF2, UNC5B, UPK1B, USF1, USP25, UTP14C, VCPIP1, VEGFA, VILL, VPS18, VRK3, VSIG1, VSIG2, VSIR, VWA3B, WBP1L, WSCD2, XAF1, ZBTB48, ZDHHC11B, ZFYVE1, ZNF165, ZNF169, ZNF205, ZNF213, ZNF223, ZNF449, ZNF700, ZSWIM6
Column: cd-22-0824_supplementary_table_s3_suppst3.xlsx-4-GeneName
Caption: This table contains marker genes identified in the pairwise comparison of clusters defined as columnar cells  Click here for additional data file

Genes (843): AANAT, AARSD1, AASDHPPT, ABCA3, ABCA5, ABHD1, ABHD14A, ABHD15, ABL1, ABLIM2, ACAP2, ACD, ACOT7, ACSL1, ACSL4, ACTC1, ACTR1A, ACTR5, ACVR1, ADARB1, ADGRD1, ADGRG2, ADRB1, AGAP3, AGT, AHI1, AK5, AK7, AKAP12, AKTIP, ALPK3, AMBP, AMER3, AMPD3, ANK3, ANKH, ANKS1B, ANXA7, AOX1, APMAP, APOE, APOH, APPL2, ARFGAP3, ARHGEF25, ARHGEF26, ARL13B, ARL15, ARL17A, ARL4D, ARL8A, ARMCX2, ARSG, ARX, ASAH1, ASGR1, ASGR2, ATF3, ATF6, ATF7, ATP2A2, ATP6AP2, ATP6V0A1, ATP8A2, ATXN2, B3GAT3, B4GALT3, B4GALT7, BACE1, BAIAP3, BAMBI, BCAR3, BCL2, BCL7C, BCLAF1, BEX4, BGN, BHMT, BHMT2, BLMH, BMI1, BOC, BOLA1, BPGM, BTBD17, BTG2, BTG3, C14orf93, C1GALT1C1, C1orf105, C1orf50, C20orf96, C21orf91, C4orf46, C6orf89, C8orf76, CACNA2D1, CACNG8, CALCOCO2, CALD1, CALY, CAMK2B, CAMK2N2, CATSPER2, CAVIN1, CAVIN4, CBX1, CBX4, CBX6, CBY1, CCDC149, CCDC158, CCDC191, CCDC24, CCDC74A, CCDC82, CCL19, CCNG2, CCNH, CCT7, CD14, CD40, CD47, CD99L2, CDC40, CDC5L, CDH10, CDH12, CDKL2, CDKN2C, CDS2, CEP126, CEP164, CEP170, CEPT1, CERKL, CERS1, CERT1, CES4A, CETN3, CFAP70, CFC1, CHST10, CHST14, CIMIP2B, CITED2, CLCC1, CLDND1, CLEC11A, CLEC4G, CLHC1, CLIP3, CLSTN3, CLU, CMTM8, CNBD2, CNGA3, CNIH2, CNOT7, CNP, CNTN4, CNTNAP3B, COG1, COG5, COL12A1, COL18A1, COL22A1, COL2A1, COL5A2, COL6A1, COPS4, COQ10A, CPLX1, CREB5, CRTC3, CRY2, CRYGD, CRYM, CSRNP3, CSTF2T, CTF1, CTXN1, CUL5, CXXC4, CYB5R3, CYLD, CYP4V2, CYTH2, DCAF10, DCAF7, DCAKD, DDHD1, DDN, DDX24, DDX5, DEPP1, DGKE, DGKH, DHPS, DIP2B, DIRAS2, DISP2, DLGAP4, DNAAF3, DNAI4, DNAJA1, DNAJB11, DNAJB9, DNAJC27, DNAL1, DOCK11, DOCK9, DOK6, DPH6, DRAM2, DRC12, DSCAML1, DSE, DSP, DTX3, DUSP12, DUSP18, DYNC1LI1, DYNC2H1, EFHC1, EFNB3, EFR3A, EID2B, EIF4A3, ELAC1, ELK1, ELOVL5, EMC7, EMID1, ENPP1, ENPP2, EPC1, EPHA4, EPN2, ERCC4, ERLN, ETNK2, EXOSC9, EYA4, F7, FAM131A, FAM167A, FAM169A, FAM174A, FAM184A, FAM184B, FAM227A, FAM241B, FAM47E, FAM50B, FAM76A, FANCL, FBXL4, FEZ1, FFAR3, FFAR4, FGD1, FGF14, FGFR1, FN3K, FOS, FOXA2, FOXO6, FOXP1, FSD1L, FTO, FUBP3, FUZ, GALNT16, GCC2, GDAP1L1, GDPD5, GEMIN5, GET1, GFOD1, GFOD2, GGCX, GHRL, GINM1, GJB7, GK5, GLDC, GNAI3, GNAO1, GON7, GPAA1, GPAM, GPBAR1, GPC1, GPHN, GPR108, GPR137B, GPR137C, GPR160, GPR27, GPR42, GPR83, GPRIN1, GRAMD2A, GREB1, GRIA2, GRIK5, GRIN1, GSTZ1, GTF2A1, GUSB, GYG2, H3-3B, HAGHL, HCAR2, HCFC2, HDIP1, HELB, HEPACAM2, HES4, HIVEP3, HLTF, HMGB3, HNRNPA0, HNRNPU, HPN, HSP90AA1, HSPA12A, HSPA2, HSPA5, HSPB1, HYAL3, HYCC1, ICA1L, ICAM2, ID4, IDS, IER2, IER3IP1, IFRD2, IFT140, IFT46, IFT57, IFT81, IHH, IL12A, IL1RAP, IL20RA, ING5, INHBB, INO80D, INPP5E, IP6K1, IQSEC1, IQSEC3, IRF2BP2, IRS2, ISYNA1, ITGA7, ITGB8, ITM2C, JAKMIP2, JAM3, JKAMP, JPH3, JPH4, JUN, KAT7, KBTBD6, KCNE1, KCNH2, KCNH6, KCNH8, KCNJ3, KCNJ5, KCTD13, KIDINS220, KIF13B, KIF5A, KIF5C, KITLG, KLC2, KLHDC1, KLHL2, KLHL22, KLHL25, KLHL28, KLHL3, KLHL32, KLHL9, KRR1, LAMB1, LCLAT1, LGI3, LIG4, LIMCH1, LMBRD2, LNPK, LRATD1, LRBA, LRP11, LRRC10B, LRRC14, LRRC42, LRRC69, LRRC8C, LRRFIP1, LRRN2, LRRTM4, LSM14B, LY6H, LYSMD1, LZTFL1, MAB21L4, MACROD2, MACROH2A2, MADD, MAFB, MAFF, MANEA, MAP2, MAP3K15, MAP9, MAPK10, MAPK8, MAPK8IP1, MAPRE3, MBOAT4, MCC, MECP2, MED27, METRN, MFAP2, MFSD8, MICAL3, MIMS2, MINPP1, MLH3, MLN, MMRN1, MOB1B, MORF4L2, MPHOSPH9, MREG, MRI1, MRTFB, MSLN, MT1B, MTNAP1, MTSS2, MTX3, MVB12B, N4BP2L1, NAA80, NACAD, NAF1, NAP1L2, NAP1L5, NAT14, NAV2, NBAS, NCOA5, NDRG4, NDST1, NDUFAF3, NECAB2, NEDD9, NEIL1, NEK1, NEUROD1, NEUROD2, NEXMIF, NFAT5, NFXL1, NFYB, NIPAL2, NIPSNAP1, NKX2-2, NNMT, NOL3, NOTCH4, NOVA1, NOXO1, NPAS3, NPHP4, NPTXR, NRL, NSG2, NSL1, NUBPL, NYAP1, OAZ2, OGFOD2, OGFRL1, OGG1, OLFM1, OLFML3, OPN5, ORAI3, ORMDL3, OSBP2, OSCP1, OSGEPL1, OTUB1, OVGP1, P4HTM, PAN3, PANX1, PANX2, PBX1, PBX3, PCBD1, PCBP4, PCDHA10, PCDHB12, PCNX4, PCSK1, PCSK2, PCSK9, PDE12, PDE2A, PDE3B, PDE8B, PDLIM4, PEF1, PER2, PEX10, PEX39, PGAM2, PGM5, PHF13, PHF21B, PIGH, PIKFYVE, PJA2, PKIG, PLOD3, PLPP7, PLPPR2, PNMA2, POLDIP3, POLK, POMT1, POMT2, POTEI, POU2AF2, POU5F2, PPL, PPM1L, PPP1R1A, PPP1R21, PPP1R9A, PPP3CA, PRAF2, PRCP, PRDM5, PRH1, PROX1, PRPF18, PRR18, PRXL2C, PTBP2, PTCHD4, PTK7, PTPRB, PTPRG, PTPRJ, PUF60, QDPR, QPRT, RAB11B, RAB39A, RAB39B, RAB9B, RANBP10, RAP2A, RAPGEF4, RAPGEF6, RASA4B, RASAL2, RASD1, RBAK, RBP1, RCE1, RDH11, REC8, REEP1, REEP4, REEP5, REV3L, RFX3, RGS17, RGS9, RHBDD3, RHBDF2, RHBDL1, RHOB, RHOBTB3, RIC8B, RIMBP2, RIMS1, RIPPLY3, RNASEH1, RNF114, RNF170, RNF180, RNF216, RNF24, RNF41, RNF8, RPAP2, RPRD1A, RPRML, RPUSD1, RRAGD, RSF1, RTL5, RTL8A, RTL8C, RUNDC1, S100A1, S100A13, SACK1F, SAMD15, SAMD5, SARNP, SAXO2, SCAMP3, SCAND1, SCARA3, SCGN, SCML2, SCN3A, SCN3B, SDC2, SDCCAG8, SEC11C, SEC14L5, SELENOT, SEPSECS, SEPTIN3, SERINC1, SERPINA10, SF3A3, SFT2D3, SGIP1, SGK3, SGPL1, SH2D3C, SH3GL3, SHF, SHISA4, SIAH1, SIX3, SLAMF9, SLC12A5, SLC16A11, SLC16A12, SLC16A6, SLC17A5, SLC22A15, SLC22A17, SLC25A14, SLC25A17, SLC25A25, SLC26A4, SLC26A7, SLC35A5, SLC39A3, SLC4A10, SLC5A3, SLC7A5, SLC8A1, SLC9B2, SLCO3A1, SMARCA2, SMARCA5, SMIM13, SMIM8, SNAP25, SNAP47, SNN, SNTG1, SNX11, SNX13, SORBS2, SP3, SPATA24, SPCS2, SPOP, SPRY4, SPTAN1, SPTB, SPTBN2, SRGAP3, SRP19, SRPRA, SRRM4, SRSF12, SSBP4, STAG2, STAT3, STAT5A, STC2, STIP1, STK32A, STMN2, STMN3, STT3B, STX1A, STX2, STXBP1, STXBP5L, SUGT1, SULT2B1, SUSD5, SV2B, SYCE1L, SYNC, SYNE4, SYT10, SYT4, TAF5, TAPT1, TBCC, TBCEL, TBL1X, TBPL1, TCEA2, TCEAL4, TDO2, TDRP, TET1, TEX2, THAP2, THAP7, THUMPD1, TLE2, TMCC2, TMED8, TMEM107, TMEM132C, TMEM158, TMEM169, TMEM176A, TMEM176B, TMEM185A, TMEM187, TMEM198, TMEM237, TMEM270, TMEM38B, TMEM61, TMEM65, TMEM74B, TMEM86B, TMEM91, TMF1, TMIGD1, TMX3, TNFRSF21, TNNI3, TNNT1, TOLLIP, TOM1L2, TOMM34, TP53BP1, TP53I13, TPST1, TPST2, TRAK2, TRAPPC4, TRIM13, TRIM46, TSC22D1, TSEN34, TSGA10, TSLIG3B, TSPAN7, TTC12, TTC8, TTLL7, TUBB1, TUBE1, U2AF1, U2AF1L4, UBA2, UBR3, UFD1, UFL1, UNC50, UNC80, UNK, UPF3A, USP51, UTP23, VSTM2L, VTN, VWA5B2, WASF1, WNK3, WNT9A, WSB1, WWOX, XRCC5, YWHAG, ZBED1, ZBTB18, ZBTB38, ZDHHC22, ZFP36, ZFTA, ZFYVE27, ZHX1-C8orf76, ZHX3, ZKSCAN1, ZKSCAN8, ZMPSTE24, ZNF135, ZNF14, ZNF181, ZNF189, ZNF22, ZNF275, ZNF280D, ZNF326, ZNF345, ZNF426, ZNF541, ZNF543, ZNF555, ZNF566, ZNF573, ZNF574, ZNF582, ZNF585A, ZNF595, ZNF626, ZNF644, ZNF649, ZNF708, ZNF793, ZXDA
Column: cd-22-0824_supplementary_table_s3_suppst3.xlsx-5-GeneName
Caption: This table contains marker genes identified in the pairwise comparison of clusters defined as columnar cells  Click here for additional data file

Genes (155): A4GNT, ADAMTS1, ADAT2, ADPRH, AGBL5, AMOTL2, ANKRD50, ANTXR1, AQP5, ARHGAP40, ARHGEF10, ARSD, BOK, BPIFB1, BRF2, C1GALT1, C1R, CA12, CALU, CAPN12, CCDC60, CCN1, CCP110, CEBPD, CELF5, CLDN2, COL4A5, CPNE2, CREB3, CRIPTO, DCAF12L1, DCHS2, DDX43, DNAJB1, DOK1, DZIP1L, ENAH, ENC1, ENTREP1, ENTREP3, EPHB3, ETV5, FAM20C, FAM3D, FBP2, FGFRL1, FLRT3, FMOD, FUT9, FZD2, GABRP, GPX8, GTF3C2, HHAT, HIF3A, HLA-DQA1, HMGCS2, HNF1B, HVCN1, ICAM1, ICAM4, ICOSLG, IGF1R, IL33, IRF8, KANK4, KCNAB1, KCNJ12, KCNQ4, KIF26B, LDB2, LGR5, LMAN1, LMBR1, LPCAT2, LRG1, MATN3, MCIDAS, MECOM, MIA, MPZL1, MPZL2, MT-ATP6, MT-ND3, MUC6, NECTIN3, NFIB, NFIX, PABPC4, PACSIN3, PAPSS1, PAQR4, PDIA5, PIK3C2G, PIK3R2, PLA2G15, PLXND1, PMEPA1, PRIMA1, PRKCSH, PRRT1, PRRX2, PRTG, PTPN14, PTPRO, PTPRU, PTPRZ1, PTRH2, RAB7B, RCBTB2, RDH14, RNF144B, ROR1, RPUSD4, S1PR3, SCGB3A1, SDC3, SEMA4A, SERPINH1, SHISA2, SLC12A2, SLC13A3, SLC22A3, SLC27A1, SLC9A4, SLC9A7, SMTNL2, SNTB1, SOCS3, SOX9, SPART, SPMIP11, SPTBN5, ST3GAL6, ST6GALNAC3, SUMF2, THBS1, TMEM45A, TMEM97, TMPRSS5, TMTC4, TNC, TNFAIP8, TNFRSF19, TRPV4, TWSG1, VASN, VGLL3, WDR77, YAP1, ZBED3, ZDHHC16, ZNF146, ZNF239, ZNF816
Column: cd-22-0824_supplementary_table_s3_suppst3.xlsx-6-GeneName
Caption: This table contains marker genes identified in the pairwise comparison of clusters defined as columnar cells  Click here for additional data file

Genes (387): ABAT, ABCC2, ABCG2, ABCG5, ABHD12, ABHD14A-ACY1, ABHD17B, ABTB2, ACE2, ACHE, ACO2, ACOX1, ACP2, ACSF2, ACSL5, AGMO, ALPI, AMFR, ANGPTL4, ANKRD9, ANO10, ANO4, ANO9, ANPEP, AOC1, APLP2, APOA1, APOA4, APOA5, APOB, APOBEC1, APOBEC3A, APOC3, AQP10, AQP11, AQP7, ARG2, ARL4A, ASAH2, ASPDH, ATP1B3, ATP8B2, B3GNT5, B3GNT8, BAIAP2L2, BCL2L1, BCO1, BEND7, BLNK, BMF, BMP8B, BNIP5, BRSK1, BTNL8, C17orf67, C1orf115, C2CD2L, C3orf85, C8G, CA13, CBLC, CCDC170, CCDC68, CCL14, CD36, CD68, CDA, CDC42EP2, CDHR2, CDHR5, CDKN1A, CEACAM1, CEACAM18, CEACAM20, CELA3B, CFB, CHMP1B, CHST5, CIDEC, CLDN4, CNGA1, CNIH4, COBL, COMTD1, CREB3L2, CREB3L3, CRYBG2, CTNNB1, CTPS2, CTSA, CTSB, CTSZ, CXADR, CXCL16, CYP1A1, CYP2B6, CYP2C9, CYP2J2, CYP3A4, CYP4F11, CYP4F2, DAB2, DENND5B, DEPDC7, DGKA, DNAAF11, DPH3, DPP4, DUSP6, DYNC2LI1, ECE1, EDN2, EFNA1, EIF1AD, ENPP3, ENPP7, ENTPD7, EPB41L3, EPPK1, EPS8L2, EPS8L3, ERICH4, ESPL1, ETS2, EXT2, FADS6, FAM13A, FAM25C, FAT1, FBXO2, FBXO6, FGF22, FHIP2A, FKBP1B, FLVCR1, FMO5, G6PC1, GAL3ST1, GDA, GGT1, GIMD1, GK, GLTPD2, GNPDA1, GPA33, GPAT3, GPD1, GPR35, GSDMD, GSDME, H2AC6, H4C8, HECA, HEPH, HHLA2, HIVEP2, HKDC1, HLA-A, HLA-DRA, HLA-DRB1, HMOX1, HNF4G, HPS5, HRH1, IFNLR1, IFRD1, IL32, IL6R, INPP5J, ISG20, JPT1, KCTD5, KIAA2013, KIF2A, KIFC3, LAPTM4B, LDHC, LEAP2, LIN37, LIPA, LPGAT1, LRRC1, LRRC19, LUZP1, MAP1LC3B, MAPKBP1, MARVELD3, MAX, MCF2L2, MEP1A, MEP1B, MFNG, MFSD2A, MGAM2, MGAT1, MIA2, MIER3, MME, MMP15, MNMIP1, MOGAT3, MPP1, MST1, MTMR11, MTTP, MUC12, MUC13, MUC17, MUC3A, MXD1, MYO15B, MYO7B, NAA40, NAAA, NABP1, NAGS, NCKAP5, NEU4, NEURL3, NHERF4, NOCT, NOS2, NPB, NPNT, NQO2, NR0B2, NR1I2, NR1I3, OSBPL1A, PAFAH1B1, PALM, PALS1, PAOX, PAQR7, PARP3, PCK1, PCSK5, PDK4, PDZD7, PEDS1, PEX11G, PEX26, PFKFB4, PIM1, PIPOX, PLA2G12B, PLAAT2, PLCH2, PLIN2, PLIN3, PLOD1, PLOD2, PLS1, POLD4, POLE, POR, PPARA, PPM1A, PPP1R14D, PRAP1, PROCR, PRODH, PRR15, PSEN1, PSORS1C1, PTP4A1, RAB30, RAB6A, RAD18, RASSF4, RCAN1, REEP3, RHBG, RHOC, RHOF, RHOU, RILP, RIOK3, RMDN3, RNF125, RPS6KA1, RRAS, RUNDC3B, RXRA, SAA2, SAR1B, SCARB1, SCIN, SEC22C, SEC24A, SELENOP, SEMA6D, SFN, SIRPA, SLC11A2, SLC13A2, SLC15A1, SLC16A3, SLC16A4, SLC17A4, SLC19A1, SLC19A3, SLC1A1, SLC20A1, SLC20A2, SLC22A7, SLC28A1, SLC2A5, SLC30A10, SLC30A4, SLC31A1, SLC36A1, SLC3A1, SLC3A2, SLC43A2, SLC46A1, SLC46A3, SLC4A7, SLC52A1, SLC5A1, SLC5A2, SLC6A19, SLC6A8, SLC9A3, SLX1A, SMIM5, SOAT2, SOWAHA, SOX6, SOX7, SP6, SSUH2, SSX2IP, STOM, SUSD2, SYNPO, TAT, TBC1D23, TBX3, TFPI, TGOLN2, THNSL2, TIMP2, TINAG, TM4SF20, TM4SF4, TM4SF5, TMCC3, TMED4, TMEM120B, TMEM150B, TMEM191C, TMEM236, TMEM253, TMEM37, TMEM92, TMPRSS15, TNFRSF12A, TNFRSF1A, TNFSF10, TONSL, TOR1AIP2, TRANK1, TREH, TRIM10, TRIM15, TRIM36, TRIM47, TRPV6, TYMP, UACA, UBALD2, UBXN2A, UGT1A1, UGT2B11, UGT2B7, UPP1, USP2, VNN1, WDR49, WNT11, XKR9, ZBED6, ZBTB7B, ZER1, ZFAND2A, ZNF439
Column: cd-22-0824_supplementary_table_s3_suppst3.xlsx-7-GeneName
Caption: This table contains marker genes identified in the pairwise comparison of clusters defined as columnar cells  Click here for additional data file

Genes (703): AAR2, ACAD8, ACAT1, ACOT13, ACOT9, ACP1, ACSL3, ACSS1, ADA, ADHFE1, ADI1, ADIPOR1, ADK, ADM, ADSS2, AHCYL1, AIFM1, AK2, AK3, AKR1B1, AKR7A3, ALDH1A1, ALDH4A1, ALDH5A1, ALDH6A1, ALDH7A1, ANAPC11, ANAPC13, ANAPC16, ANGPTL3, APIP, APOBEC2, APOO, AQP4, ARHGAP18, ARHGAP24, ARHGEF28, ARL14EP, ARV1, ASF1A, ATF7IP2, ATG3, ATP1B1, ATP4A, ATP4B, ATP5F1A, ATP5F1B, ATP5F1C, ATP5F1E, ATP5MC1, ATP5MC2, ATP5MC3, ATP5ME, ATP5MG, ATP5MJ, ATP5PB, ATP5PD, ATP5PO, ATP6V1A, ATP6V1D, ATP6V1E1, ATP6V1F, ATP6V1G1, ATPAF1, AUH, AURKAIP1, B3GALNT1, BABAM2, BAG1, BAG3, BCAT2, BCCIP, BCKDHB, BCKDK, BMPR1B, BNIP3, BOLA3, BORCS7, BTBD3, BTF3L4, BUD31, BZW2, C1QTNF1, CA8, CAPN13, CAT, CCDC160, CCNG1, CCNJL, CD24, CD59, CDC42EP1, CEP70, CHCHD10, CHCHD2, CHCHD3, CHCHD4, CHCHD6, CHRM3, CHST3, CIAO2A, CIAPIN1, CILK1, CKB, CKM, CKMT2, CLIC6, CLPP, CMC1, CMC2, CNTD1, COA1, COA3, COBLL1, COMMD1, COMMD6, COMMD8, COMT, COPRS, COPS9, COQ10B, COQ3, COQ8A, COQ9, COTL1, COX14, COX17, COX20, COX4I1, COX5A, COX5B, COX6A1, COX6B1, COX6C, COX7A2, COX7B, COX7C, COX8A, COXFA4, CPA2, CPEB4, CPTP, CRLS1, CS, CSF1R, CSRP2, CTIF, CYB5R1, CYC1, CYCS, CYFIP2, CYSTM1, DBN1, DBT, DCTD, DCTN2, DCXR, DDT, DDX52, DEAF1, DENND2B, DENND2D, DERA, DESI1, DGLUCY, DHRS2, DHX32, DIAPH3, DLAT, DLD, DLST, DMAC1, DNAJC19, DNAJC4, DUSP19, DUSP23, DUSP4, ECH1, ECHDC1, ECHDC3, ECHS1, ECI1, ECI2, ECSIT, EDARADD, EDN1, EEPD1, EGLN3, EIF3K, EIF5A2, ELOC, EMC2, EMC6, ENDOG, ENOPH1, ENPP5, ENY2, EOLA1, EPN3, ESRRA, ESRRG, ETFA, ETFDH, ETFRF1, ETNPPL, EXOSC7, EZR, FAHD2B, FAM107B, FAM162A, FASTKD5, FBXL15, FBXO3, FBXW2, FCHSD2, FDX1, FDX2, FGD4, FH, FILIP1L, FKBP1A, FKBP4, FOXC1, FOXRED1, FRMD1, FUNDC1, FUNDC2, FUT1, FXN, FXYD4, G0S2, GABARAPL1, GADD45B, GAS6, GBGT1, GCA, GCDH, GCSH, GEMIN6, GHITM, GLOD4, GLRX5, GLTP, GLUL, GMNN, GMPR, GNG7, GOT1, GOT2, GPR155, GPRC5C, GPSM1, GPT2, GREM2, GRHPR, GRIA4, GRPEL1, GRSF1, GSS, GSTA3, GSTA4, GSTO1, GTF2H5, GTF3C6, GULP1, HACD1, HADH, HAMP, HDDC2, HDHD2, HIBADH, HIF1A, HINT2, HMGCL, HMOX2, HOMER2, HOMER3, HPRT1, HSBP1, HSBP1L1, HSCB, HSD3B7, HSDL2, HSF1, HSPA9, HSPB8, HSPD1, HSPE1, IAH1, ID2, ID3, IDH2, IDH3B, IDH3G, IFTAP, IGFBP2, IGFBP5, IGFBP7, IL6ST, IMMP2L, IMMT, INSIG1, INTS13, ISCA1, ISCA2, ISCU, IVD, KCNE2, KCNJ16, KCNQ1, KGD4, KHDRBS3, KIAA1191, KLHDC8A, LAMTOR2, LAMTOR5, LARP6, LDHB, LDHD, LHFPL7, LIFR, LIMS1, LRIG1, LRMDA, LTAP1, LYRM7, MACROD1, MAD2L1BP, MAIP1, MALSU1, MAP3K21, MAP4K3, MAPKAPK3, MARCHF5, MCCC1, MCEE, MCRIP2, MDH1, ME3, MEA1, MED11, MED25, METTL5, METTL9, MICALL1, MICOS10, MICOS13, MID1IP1, MIEF1, MITF, MIX23, MLYCD, MMUT, MOCS2, MOSPD3, MPC1, MPC2, MPP7, MRAS, MRPL13, MRPL15, MRPL16, MRPL19, MRPL2, MRPL22, MRPL3, MRPL32, MRPL33, MRPL34, MRPL35, MRPL37, MRPL41, MRPL42, MRPL44, MRPL45, MRPL46, MRPL50, MRPL51, MRPS12, MRPS14, MRPS15, MRPS18A, MRPS18B, MRPS21, MRPS22, MRPS25, MRPS26, MRPS28, MRPS30, MRPS33, MRPS5, MRPS6, MRPS7, MRPS9, MRS2, MTFP1, MTFR1, MTRES1, MTRF1L, MTURN, MTX2, MYO19, MYRIP, NAA60, NADK2, NAP1L4, NARS1, NDRG2, NDUFA10, NDUFA11, NDUFA12, NDUFA13, NDUFA5, NDUFA6, NDUFA8, NDUFA9, NDUFAB1, NDUFAF4, NDUFAF5, NDUFAF8, NDUFB1, NDUFB11, NDUFB2, NDUFB4, NDUFB5, NDUFB6, NDUFB7, NDUFB8, NDUFB9, NDUFC1, NDUFC2, NDUFS1, NDUFS2, NDUFS3, NDUFS4, NDUFS5, NDUFS7, NDUFS8, NDUFV1, NDUFV2, NDUFV3, NEDD8, NFE2L2, NFS1, NFYC, NID1, NIN, NINJ1, NIPSNAP2, NIPSNAP3A, NIT2, NKIRAS2, NMD3, NME5, NNT, NOSTRIN, NT5DC1, NTPCR, NUBP1, NUDT19, NUDT22, ODAM, OSBPL9, OXA1L, OXCT1, PALM3, PALMD, PAQR5, PARL, PCCB, PDE4A, PDHA1, PDHB, PDHX, PEX3, PEX7, PHB1, PHC2, PHLDA1, PI4K2B, PIM3, PITPNC1, PKM, PLEKHB2, PLEKHJ1, PLIN5, PLS3, PMF1, PMPCA, PMPCB, PNKD, PNPLA4, PNRC2, POLE4, POLR2J, POLR2K, PPA2, PPP1R3C, PPP2R1B, PPP2R3A, PPP2R5A, PRADC1, PRDX2, PRDX3, PRDX5, PRKACB, PRKRA, PRPS2, PRPSAP1, PRSS23, PSMA2, PSMB7, PSMC1, PSTPIP2, PTGER3, PTGES2, PTPMT1, PWP1, PXK, PXMP2, QRSL1, RAB11A, RAB11FIP2, RAB4A, RAB5A, RAB5C, RAB7A, RAF1, RASGRP3, RASIP1, RBPMS2, RCHY1, REXO2, RFK, RGMB, RGN, RHOT1, RIDA, RLIG1, RMDN1, RND1, RNF10, RNF14, RNF5, RPS6KA5, RRAGC, RSAD1, RTN4IP1, RWDD1, SAMD13, SAMM50, SCO1, SCPEP1, SDHA, SDHAF3, SDHB, SDHC, SECISBP2L, SERF2, SERPINA4, SF3B5, SH3GL2, SH3YL1, SIGLEC11, SIK2, SLC16A7, SLC25A19, SLC25A3, SLC25A4, SLC25A5, SLC2A12, SLC41A1, SLC4A2, SLC60A1, SMARCD3, SMCO4, SMDT1, SMIM1, SMIM20, SMIM26, SMS, SMYD2, SNAP29, SNRNP25, SNX2, SNX6, SOD1, SOD2, SPAG7, SPECC1, SPG21, SPRYD7, SPTSSA, SRP14, SRP9, SRSF4, SRSF9, SSBP1, ST3GAL1, STARD10, STN1, STOML2, STRAP, STX12, SUB1, SUCLG2, SULT2A1, SUMO3, SUPT4H1, SVIP, SYNGR1, SYNJ2BP, TADA2B, TAF1B, TAX1BP1, TBC1D14, TBC1D9, TBCA, TCN1, TEAD2, TFB2M, TFR2, TGFBRAP1, THAP10, THRA, TIMM13, TIMM17A, TIMMDC1, TLCD4, TM7SF2, TMCO4, TMEM116, TMEM126A, TMEM126B, TMEM141, TMEM14C, TMEM161B, TMEM171, TMEM182, TMEM183A, TMEM223, TMEM230, TMEM42, TMEM70, TMPRSS2, TMX2, TNFRSF8, TPCN2, TPD52L1, TPI1, TPM2, TRIB2, TRIM50, TRIM73, TRNT1, TSFM, TSG101, TSPYL1, TUFM, TXN, TXNDC17, TXNL1, TXNRD2, UBE2L3, UBE2V2, UBL3, UFSP2, UNC13D, UNG, UPRT, UQCC1, UQCC5, UQCC6, UQCR10, UQCR11, UQCRB, UQCRC1, UQCRC2, UQCRFS1, UQCRH, UQCRQ, UROS, VAPA, VBP1, VDAC1, VDAC2, VMA22, VPS25, VPS26A, VRK1, WASF3, WDR3, WIPF3, WIPI2, WSB2, WWP1, XPA, YARS1, ZBTB22, ZCRB1, ZNF385B, ZNF57, ZNF672
Column: cd-22-0824_supplementary_table_s3_suppst3.xlsx-8-GeneName
Caption: This table contains marker genes identified in the pairwise comparison of clusters defined as columnar cells  Click here for additional data file

Genes (114): ABHD11, ANKRD54, AP2B1, APRT, ARHGAP11B, ATRIP, BANK1, BTNL9, C11orf98, C5orf52, CCND2, CCNI2, CCNO, CDC73, CLINT1, CLN6, COQ7, CSTF2, CTU1, DDX39A, DUS1L, DUS2, DUS4L, DYNLT2, EIF3J, EME1, EMILIN2, ENOSF1, FASTKD1, FCSK, FDXR, FSAF1, FTSJ3, GADD45GIP1, GANC, H1-5, H2AC11, H2AC14, H2AC20, H2BC13, H3C2, H3C8, H4C15, HGH1, HOXB6, HSD17B1, HSPBP1, HTR4, IGHMBP2, KRT7, LMNTD2, LONP1, LRFN4, METAP2, METTL26, MFAP1, MIER2, MIF, MIIP, MLST8, MRPL12, MRPL38, MRPS34, MSH5, MTX1, MVK, MYL11, NAT10, NBPF10, NCBP2AS2, NCLN, NCR3LG1, NOL12, NOL7, NOP14, NOX1, NSUN2, NUDT1, NUP188, PGGHG, PKP2, PMM2, POP1, PPP5C, RECQL4, RHOV, RPL28, RPL35, RPL38, RPS15, RPS29, SCLY, SMPD4, SNORC, SPDL1, SPIB, STK3, SUDS3, SULF2, SURF6, TARS2, TBL3, TFAP2A, TIMM10, TIMM44, TNFRSF11A, TP53I11, TRIM54, TRPM2, UBAC1, ZNF219, ZNF267, ZNF593, ZNF771
Column: cd-22-0824_supplementary_table_s3_suppst3.xlsx-9-GeneName
Caption: This table contains marker genes identified in the pairwise comparison of clusters defined as columnar cells  Click here for additional data file

Paper: PMC10236154 (part 2 of 7)
